Paper: PMC10165146
Gene lists read by software from the paper's tables and supplementary files (Rummagene). Names were converted to human gene symbols, whatever the organism studied; row order is not kept.

Column: mmc2.docx-0-Gene
Caption: Multimedia component 2
Genes (15): TP53, RAD51D, ATM, CHEK1, RAD51C, RAD51B, BRCA1, CDK12, BRCA2, PALB2, RAD54L, FANCL, CHEK2, BARD1, BRIP1

Column: mmc1.docx-0-Gene
Caption: Multimedia component 1
Genes (14): CHEK2, RAD54L, BRIP1, PALB2, BARD1, CDK12, BRCA2, RAD51C, FANCL, RAD51B, ATM, RAD51D, CHEK1, BRCA1
